Source: Rummagene, which extracts columns of genes from supplementary tables. Genes are given as human symbols even where the study used another organism, and not in the table's order.

Genes (41): ACTB ADA AGR2 ALDOA ALDOB ANXA4 ARCN1 ARG2 ATP5PD BKGD CPS1 CYB5A DSTN EIF3I ENO1 EZR FABP1 FABP2 HNRNPA2B1 HSP90AB1 HSPA5 HSPA9 HYOU1 IDH1 KHK KRT19 KRT20 KRT8 LGALS2 MDH1 MDH2 MTTP OAT PFN1 PPA1 RBP2 RPSA SULT1B1 TPI1 TUBB4B VIL1
Column: v1.xml-Table_1-Symbol

Paper: PMC2655360
